Paper: PMC4630625
Source: Rummagene, which extracts columns of genes from supplementary tables. Genes are given as human symbols even where the study used another organism, and not in the table's order.

Column: srep14963.nxml--Unnamed_0
Caption: resulted in increased expression of the leukocyte adhesion proteins CX3CL1, VCAM1, E-Selectin, and ICAM1 (**Table 1**)  Summary of the effects of isoform-specific siRNA on TNFα-induced induction in HRMECAdhesion Protein ExpressionCX3CL1VCAM1SELEICAM1PBMC AdhesionSecreted CytokinesCXCL10CXCL11MCP-1IL-6
Genes (8): ICAM1 CX3CL1 CCL2 CXCL11 IL6 CXCL10 SELE VCAM1
